Paper: PMC12836545
Gene lists read by software from the paper's tables and supplementary files (Rummagene). Names were converted to human gene symbols, whatever the organism studied; row order is not kept.

Column: mmc1.pdf-0-ABL1
Genes (19): ACVR2A, ADGRV1, AFF3, AKT1, ALB, ALK, AMER1, ANK2, APC, AR, ARID1A, ARID1B, ARID2, ATM, ATR, ATRX, AXIN1, BAP1, BCOR

Column: mmc1.pdf-0-BRAF
Genes (19): BRCA1, BRCA2, CACNA1E, CAMTA1, CASP8, CDH1, CDK4, CDKN1A, CDKN2A, CHD4, CHEK2, COL11A1, CREBBP, CTNNA2, CTNNB1, DDR2, DGCR8, DICER1, DMD

Column: mmc1.pdf-0-DNMT3A
Genes (19): DROSHA, EBF1, EGFR, EP300, EPHA3, EPHA5, EPHB1, ERBB2, ERBB3, ERBB4, ERCC2, ESR1, FAT1, FAT4, FBN2, FBXW7, FGFR2, FGFR3, FHIT

Column: mmc1.pdf-0-FOXA1
Genes (19): FOXP1, GATA3, GNAS, GPHN, GRIN2A, HLA-A, HNF1A, HRAS, IDH1, IDH2, IL6ST, JAK1, JAK2, KDM6A, KDR, KEAP1, KIT, KMT2A, KMT2C

Column: mmc1.pdf-0-KMT2D
Genes (18): KRAS, LPP, LRP1B, MAP2K4, MAP3K1, MDM2, MDM4, MED12, MET, MGA, MLH1, MSH6, MYCN, NCOR1, NCOR2, NF1, NFE2L2, NOTCH1

Column: mmc1.pdf-0-NOTCH2
Genes (19): NRAS, NSD1, NSD2, NTRK3, PBRM1, PDE4DIP, PDGFRA, PIK3CA, PIK3R1, PREX2, PTCH1, PTEN, PTPN13, PTPRB, PTPRD, PTPRT, RAD51B, RAF1, RB1

Column: mmc1.pdf-0-RBM10
Genes (19): RET, RNF213, RNF43, ROBO2, ROS1, RSPO2, SETD2, SF3B1, SMAD2, SMAD4, SMARCA4, SOX9, SPOP, SPTA1, STAG2, STK11, TBX3, TCF7L2, TERT

Column: mmc1.pdf-0-TP53
Genes (9): TRRAP, TSC1, TSC2, TSHR, TSPOAP1, VHL, ZFHX3, ZNF521, ZNF536

Column: mmc1.pdf-2-Gene
Genes (17): APC, ARID1A, ARID1B, ATR, CREBBP, CTNNB1, DICER1, FAT4, KRAS, LRP1B, NRAS, NTRK3, PIK3CA, PTPRT, RNF43, TCF7L2, TP53

Column: mmc1.pdf-3-KMT2D
Genes (8): APC, ERBB4, FBXW7, KRAS, PIK3CA, SMAD4, TCF7L2, TP53
